Gene lists read by software from the paper's tables and supplementary files (Rummagene). Names were converted to human gene symbols, whatever the organism studied; row order is not kept.

Genes (1662): RPL32, TSN, SDF2, RBM25, ANKRD28, CBX3, HADHB, NDUFAF2, FKBP10, RPL34, U2AF2, SNRPD2, SMN1, YARS1, PRPS2, TCOF1, VDAC1, GDI1, GCN1, NUP205, CCNT1, SMAD4, ZNF462, EXOSC10, RAB1B, ALYREF, KLC1, TAF2, OSBP, LSM4, CTTN, PRDX5, SHMT2, LRRC47, SLC25A3, TTN, PITHD1, NRDC, IMPDH2, DUSP11, ATOX1, RNH1, CUX1, RPLP1, CDKN2A, TIMM8B, SBDS, CISD2, PISD, BAZ2A, HNRNPL, FUBP1, RIPK2, ZC3H15, TLE3, GRK2, RPL11, FEN1, ZBTB40, ZNF180, RPL17, STIM2, ATP5F1A, TFAM, ZNF76, GPHN, PDCD11, HSD17B4, SF3A3, ZNF8, NUP188, UTP20, FKBP5, DDB2, CDC45, PLRG1, MTAP, EBNA1BP2, VIM, BSG, FSCN1, RRS1, EMC1, FKBP1A, GMFB, PIAS1, KIAA1958, C1GALT1C1, BCAP31, FAM193A, PAK2, ONECUT2, ETFA, CCT6A, PCNA, TIMM8A, USP9X, TRRAP, NUP43, ARMC6, PDS5A, KIF23, WDR75, PTMS, EPS15L1, TFRC, ATP6V1G1, METAP1D, PSMB7, TOP1, PABPC1, FAM193B, DOCK11, CPNE3, CLIC1, IMPA1, MAPK1IP1L, AK2, ZIC5, KIF11, PGK1, KDM2B, RAPGEF6, RPL10, DNAJC8, RPL10A, CDK12, TPX2, RPRD2, MARF1, SAFB2, RSBN1, PARK7, NCKAP1, CKAP4, ADPGK, MAPK8IP3, PPP2R1A, FCSK, ZFHX4, RBM7, ACTN4, NDRG1, DYNC1I2, ZNF724, EIF3H, MLEC, SNRNP70, NOP58, ATP5PF, ZNF281, ATP5PO, RPL18A, BRPF1, ADAR, RANBP2, MAX, NEO1, FOXP1, PBRM1, CHD7, MYH14, ZNF451, PES1, GSE1, GIGYF2, LRPAP1, MESD, FARSB, RPS3A, MCM3, MIF, USP7, IPO7, HNRNPF, TES, PTBP1, RAB11FIP5, C1orf35, ARL3, RRP1B, UBA2, LMAN2, RPL37, ZBTB2, NPM3, CORO1B, PSMA1, HSP90AA1, SPTAN1, PCYOX1L, XPO5, FANCD2, NOC3L, SNAPIN, XRCC5, MAN2C1, RPS20, ACSF3, SLC25A5, PHB2, BCAS2, DAZAP1, SNRPF, SPTBN1, APEX1, MANF, PAFAH1B2, MCM5, RANBP3, USP42, RBM33, NDUFA2, NAA38, MYEF2, SPINDOC, ZNF322, RBAK, CHD2, ZNF184, YWHAB, SOS1, ALDH18A1, PDIA5, BAG6, FKBP2, ATP2A2, CCDC86, USP10, PPME1, ZNF146, IQGAP1, FBL, PDIA3, UBXN1, PSPC1, EEF2, NCBP1, CYCS, RPL12, HSPA6, COX6B1, PHF6, ZBTB21, XPC, UIMC1, EXOSC9, ARID4B, TMEM205, PHF5A, RDH10, RBM12, YY1, CTDNEP1, RCC2, STAG2, GART, ATP5PD, PPP1R8, NUP214, SH3GL1, UBE2I, SF3A2, RPL23A, ATP23, COPA, RPL36A, RPL6, GNE, H1-4, PSMD4, SP3, IK, DOCK4, RPS16, GPKOW, RAB7A, NMT1, CEP170, TSLIG3A, RFC1, RTCB, RPL31, STRAP, ATP6V1H, HDAC1, ZNF664, CLNS1A, LSM3, CCNL1, HAGH, SEC16A, VARS1, RALGAPA1, FUS, SETD1B, XPO1, ERLIN2, STIP1, CIP2A, HINT3, PSMA5, RBM28, SERBP1, WAC, LUC7L2, SIN3A, SLTM, UCHL1, CHMP1A, MAZ, TLN1, ZNF777, MYH10, ZNF263, DDX27, CPSF3, SZT2, IGF2BP1, TPM4, MSH6, IL17RA, SRSF9, TBC1D15, EEA1, SNRPA, HNRNPA2B1, GLI2, ALDOA, LAMTOR5, MRPS5, SENP1, ZNF394, ZNF696, MRPL12, MTOR, TARS1, GEMIN4, RBM8A, LRRC59, PYM1, GRIPAP1, SFN, DDAH1, TARDBP, PRPF6, TACO1, RDX, SMU1, PHF14, RBM26, TBCA, EIF3E, TOMM34, RPS15A, ZNF638, MTDH, HARS1, SIX1, SUGT1, PTGES3, RAD50, ZNF608, SLIRP, PPA1, HSPE1, CADM1, FARS2, YEATS2, SRSF2, NOP16, CARHSP1, SMC2, RBM39, SF3B3, CCDC124, PCBP1, SSR3, BAZ1A, CUL4B, ILF2, PDLIM1, CDC42, CA2, FANCI, SNX2, TXLNA, EIF4A3, POLE3, ZCCHC14, VTA1, USP5, CACHD1, ZFP37, PFKP, AGO2, KMT2E, KHSRP, CACNB2, CSE1L, HSD17B10, PRDX2, SRSF11, SAFB, USO1, FH, PAICS, ETFB, SNX6, ATP5IF1, ZBTB33, GOT1, MAP4K4, NSFL1C, CANX, RPL15, LIN28B, NAA40, SLC25A16, ACAT2, ATP5F1C, ENAH, CECR2, GTF2F1, SNRPA1, SARNP, ZNF687, COX4I1, GTF2I, ATP6V1B2, ACLY, ORC5, DDX1, SLC25A11, LBR, ZC3H14, PDAP1, ENO1, RPL23, EIF5B, PRPF8, PIK3R4, GON7, VCL, EIF4G2, TPI1, KRT8, PKM, MTA3, MAP4, MTMR6, KIF5B, EZR, SAE1, TBL3, PSME1, LUC7L3, HTATSF1, PGLS, GNB2, CNPY3, ZIC2, ZBTB43, ATP5F1B, U2SURP, UBQLN1, TXNDC17, SH3GLB1, UBAP2, DDX3X, MTPN, RPS10, SDHA, ADISSP, SNX5, GAPDH, HSPA4L, SRP19, SND1, GMPS, BLM, PSMC6, PPIH, CTCF, TCP1, PFKL, SRSF5, BEND3, DIAPH1, SUMF2, ANKRD44, HINT1, DLAT, H2BC21, DTYMK, PRMT5, ILF3, TOR1AIP1, LDHB, RAVER1, XRN2, MTHFD1, CAST, ERGIC3, ZNF827, LGMN, FAU, CFL2, HNRNPC, CYC1, BCAS3, PDCD5, SIGMAR1, KHDRBS1, FOXG1, YWHAQ, TP53, UPF3B, NOP10, MTMR3, SRSF10, PHF3, TXNDC12, STOML2, PPM1G, RPRD1B, NUDC, ADH5, VPS11, ANXA1, ATP5F1D, ATXN2, DDX19A, RBM15B, CLK4, LMNB1, EIF3A, NDUFB3, OCIAD1, NUP98, TIMCC, PLS3, TXNDC5, MID1, ARPC1B, FBRS, GOT2, VCP, PGP, HPRT1, COPZ1, ADNP2, RPS6, AK4, ZNF205, CHD9, CYB5B, TMSB10, CBX5, FOXJ3, PPIG, HSPA4, RAB21, TTC4, MARCKSL1, HP1BP3, SF3A1, CCT5, DBN1, NOC2L, METTL17, REXO2, RPS5, TSC22D1, P4HB, NUP160, RAN, NDUFV2, NCAPD3, LMNA, SNRPE, WARS1, CHD1, PCF11, HNRNPA0, DCTN2, PGD, AIMP1, UQCRB, RPS19, ATN1, RPS9, ENY2, ZNF592, MYH9, LARP1, VPS29, CCT2, FDPS, KRR1, ZEB2, CLASP1, UBL4A, SMPD4, ARID4A, CAPZA1, AIFM1, RPL26, POLE, SMC4, AMPD2, HK1, HSPA8, DR1, CBS, SSBP1, TRMT1, ATIC, ELAVL1, CSTF2, RBM14, KPNA2, ZNF445, RSF1, EFTUD2, TPT1, SUMO1, FAM120A, QKI, PRDM2, HMGA1, RAB1A, TXN, PFN1, GET4, MBD3, SNAP29, HSPD1, H1-0, DYRK1A, VDAC2, H6PD, DFFA, FARP1, NXF1, RERE, MAGI3, IFT27, PPIF, BTF3L4, GRHPR, CTPS1, ATAD1, PGRMC1, RPL37A, SERPINH1, EIF3I, RRP36, NANS, SCCPDH, LSS, CALU, SNX12, SNW1, CYRIB, GDAP1, APMAP, ERP29, TLE2, NCAPD2, RRBP1, AMMECR1, RPS12, L3MBTL2, NDUFA8, KRT18, EMD, SRSF7, NCOR2, PSMC2, EPRS1, SSRP1, SNRNP200, RPS24, MED7, SNX3, CS, ACAT1, CBX1, LIMD1, AKAP12, HNRNPK, COMT, CPSF6, EFHD2, RPAP3, COPS4, EDC3, YWHAG, EPB41L5, RHOA, SNRPD1, BANF1, HNRNPU, GSTO1, MRI1, HSPA5, CPSF7, CDO1, NUCB2, MRPS31, RPN1, DDI2, RPL22, BMP2K, WDR6, MARCKS, BID, IDH1, WASF2, ZNF250, MARS2, PSMD3, ETF1, CAD, SLC1A5, ERGIC2, RAB5B, PIN1, CAPRIN1, CAP1, ARPC4, CDC5L, BRMS1L, CDC73, RPS14, PCMT1, COA6, TOP2B, ADNP, TOX4, MECP2, OTUD6B, LLPH, IARS1, CSNK2B, RPS7, MLLT3, PRDX4, ANK1, RCN1, RPL19, UBA1, ANKRD52, LAMP1, INA, COPS3, GLI4, HNRNPR, GGCT, PPP1R10, OGDH, CTIF, SRRM2, CKB, SCLY, SRP54, HDAC6, CORO1C, BRIX1, CLINT1, DNAJC9, CMPK1, UBALD2, C12orf57, IDH3A, PCID2, ZC3H11A, RPS13, ZNF14, RBM22, UBAP2L, PRP4K, TPD52, TOMM70, MIX23, UBE3B, CCT3, ASPM, WT1, ACOT8, CTNND1, PTRH2, HNRNPM, NHP2, SMARCA4, PTMA, TFG, DSTN, STRBP, GLMN, PDHA1, PYCR2, SRP14, H4C1, TOP2A, RBM27, ZFR, RAB5C, HNRNPH1, RPL29, RRP12, ACTN1, NAP1L4, HNRNPH3, NDUFB5, CLTA, FBXO41, ZFYVE26, XPO7, TTI2, LAP3, DROSHA, CREB5, BAX, PIAS2, NUFIP2, HMGB3, RPL5, BOP1, ZNF106, MFAP1, DHTKD1, ADRM1, HNRNPAB, TMED10, TUFM, CNPY2, HDGF, ACO2, STAU1, ELOB, DEGS1, ANK3, PFDN4, PFDN2, TALDO1, ESYT1, MTCH1, VBP1, CCAR1, RPL30, PLOD3, GDPD1, TRIM28, RPL13A, CDC20, ANXA6, RACGAP1, NCLN, WBP11, RBX1, NSRP1, TNKS, PA2G4, TBX1, JPH1, OR10J4, SART1, SSB, CALR, WDR24, CACYBP, ZNF316, PSMD1, UQCRC1, POLRMT, GPATCH8, YTHDF2, WDR3, MCM4, RTRAF, GNS, ERP44, DDX17, IGF2BP3, SNRPC, RPL35, ZNF420, KGD4, DNAJA1, FLNC, MATR3, STAMBP, SAP18, HSP90B1, TAGLN2, ZSCAN26, ADK, COX6C, GSTP1, ZNF207, ANK2, ZNF616, MANEAL, WDR43, PQBP1, RTF1, AASS, RCC1, RPS28, KIF20B, MALT1, RUVBL2, ADD1, SLK, ITGB1, ARID1B, FIP1L1, CDCA8, NSD3, NUP107, MEAK7, ZNF532, NEFM, TECR, PSMA3, HMGB2, UNC45A, JUN, ZNF649, NFIX, SOD1, STMN1, BASP1, PEBP1, PRKAR2A, NNT, ARHGAP32, AIMP2, ARL1, SUB1, QTRT2, RARS1, ATRX, WDR36, HYOU1, SF3B2, PLOD1, HELZ, FKBP3, PSMC1, PPP1CB, WDR33, PTGFRN, RICTOR, DHX9, VDAC3, CAMK2D, RPL24, HDLBP, PPWD1, GEMIN8, MAPRE1, BRD4, EXOSC3, ZNF142, GDI2, PRCC, ANP32B, BZW1, HNRNPUL2, CFL1, ALDH3A2, TNPO1, PGM3, ENO2, GCSH, GNL3, CTNNA1, PSMB6, SRBD1, MSN, HUWE1, ZMYND11, NFIL3, RAB14, CALM1, RANGAP1, PABPC4, EIF4G1, VPS18, RPN2, AP3D1, NELFE, CCAR2, SRPRB, ZNF598, MYBBP1A, RLF, NDUFB8, NOC4L, IPO5, FUBP3, RAD21, RPL36, ZNF518A, DNMT1, SMARCE1, EEF1B2, TPD52L2, EIF2S2, NAT10, DEK, SF3B4, ZNF319, DNAJA3, PRKCSH, SMAD5, DBNL, PFDN6, MCM2, ZMYND8, FBXO11, MMUT, SOWAHC, LDHA, TMX1, ERO1A, ELOA, EIF3G, GPI, EIF5, RPS21, MDH2, CLTC, UQCRH, PLIN3, REPIN1, DCTN1, EPB41L2, KIF2C, SMS, LSM6, PRKDC, EPB41, NUBP1, SDF2L1, IGF2BP2, BLTP3B, EDC4, RUVBL1, HDGFL2, NTPCR, SLC25A17, ZNF646, ABTB3, HSDL2, ILKAP, NAP1L1, APIP, ANLN, INO80, PDIA4, ZNF280C, PUF60, CCT7, HIP1R, COX5A, NFX1, KLC2, YTHDC1, SLC35F3, NOP56, ARPC5L, SF3B5, GRPEL1, CCT8, RAB5A, GANAB, FLNA, TPM2, AQR, CLK3, G6PD, PRKAA2, CHCHD3, EEF1E1, NFRKB, SEC61B, TLE4, HNRNPDL, GTF3C3, HNRNPA3, MRGBP, RPS4X, ERC1, DNAJB12, TUBB2B, TMEM109, HNRNPUL1, EIF3D, GLO1, XRCC6, CASZ1, COX5B, OAT, EIF6, TXLNG, ATXN2L, BIRC6, TRA2B, ZYG11B, PRDX3, TPR, PML, ALDOC, DNAJC7, HSP90AB1, GAPVD1, MGA, KDM3B, TUBB, FAM76B, RPS11, EIF3L, PAK1IP1, CAMK2G, DPH7, TIMM13, PSMD9, FASN, TPM3, RPLP2, GZF1, MAFG, MACROH2A2, SF3B1, NDUFS6, TAF15, ZNF771, GBE1, YWHAE, ZNF391, DNAJC10, HMGN4, RPSA, RPL14, HNRNPH2, AXIN1, MORC3, MYL6, H2BC26, NPTN, SEC22B, ZNF521, ABCF2, CAND1, EWSR1, DNTTIP2, SNRNP40, ABCB7, LMNB2, RIDA, BOLA2, ZNF143, H1-3, SIK3, CNOT1, HMMR, ATP1B3, SMC3, TUBGCP4, DDX21, NUP93, ENSA, GATAD2A, ACADM, UBALD1, TBCB, PDHB, DOCK9, MEPCE, TUBA1C, POGZ, GLDC, GLI3, ELAC2, TCERG1, SNU13, ANP32E, SLC30A7, HAT1, TBL2, RALY, EPHX1, AGPS, MGST1, PRDM16, H2AC21, LETM1, TRIM41, BRD8, BNIP1, CLK1, HEATR1, SON, CHD4, AUTS2, PSMC3, CDC37, NUP85, RPS25, HCFC1, VAPB, TSLIG3B, DARS1, PPP1R14B, PITPNB, PUM1, XRN1, REEP5, PSMD7, ASPH, LYRM7, TDP1, DHRS7, RPL27A, TMPO, RPL38, RBM15, TP53BP1, PDS5B, RBMX, WDR81, MBD1, ZNF267, CYB5R3, MTCH2, NFATC3, PRPF3, USP22, TMEM263, RPL13, RBM3, APTX, H1-10, DDX42, RPL3, DDX39B, RPL28, ZEB1, TCEA1, ZNF652, ZC3HC1, STON2, CAPZB, EIF4H, BAZ1B, RPS2, TONSL, COA7, EP300, PWP2, RANBP1, NAA10, INTS3, RPL7, MAT2B, PEA15, ZNF800, ATG3, SUPT7L, DDX5, WDR1, CHMP5, VPS35, CD81, LUC7L, CBR1, ARPC3, MACROH2A1, RBBP7, RPL18, CUL2, APRT, MKI67, UBE2M, VARS2, RPS29, BKGD, DDX23, RPL4, GEMIN5, ARHGDIA, SNRPD3, TNPO3, PAFAH1B3, TRA2A, NUDT21, GET3, SMARCC2, ANP32A, JMJD1C, BRCC3, ACTG1, CHERP, OLA1, EIF3J, ZNF326, AAAS, FHIT, PAFAH1B1, UBE2V1, TKFC, SRI, HSPA9, NPM1, RPS23, STUB1, BPHL, NAA35, CHAMP1, NFKB2, PFDN5, RSL1D1, ZNF260, ARNT, BCCIP, SNRPG, PRKRA, COX6A1, CKMT1A, TRIM24, COPG1, EEF1G, PTPN23, FAM120C, RPS8, SLC3A2, SRSF6, CBL, SYMPK, AK1, CCNT2, LAMB2, USP30, ZNF644, PROC, PDIA6, GTF2A1, RPS6KA3, GYS1, RECQL, ZNF292, ABCD3, PPIB, COLGALT1, LRPPRC, ZNF609, FTSJ3, BTF3, TXNL1, PCNP, RACK1, THRAP3, INTS13, NONO, NIFK, ASCC3, GLYR1, PRPF40A, PSME3IP1, ARID2, PPP5C, TRIO, H3-3A, NOLC1, FKBP4, SPCS2, IFIT5, ARID5B, MCM6, STK26, FLNB, CCT4, TUBB8, CMC1, TWF1, RIF1, PARP1, ACP1, NOP14, DLD, GATD3, HSD17B12, LRCH1, PPP2CA, RPL7A, RNF40, UNK, DKC1, ZC3HAV1, NSDHL, DNAJC11, CSDE1, SCP2, SUPT16H, AGL, PRRC2C, EIF2S1, PRRC2A, NUDCD2, NUMA1, NHERF1, TMED9, ACOT7, YWHAH, SMC1A, VAT1, TCF20, FAF2, USP39, DDX6, PPP1R12A, KTN1, POU3F2, ZNF672, MED23, RBBP6, PFDN1, RO60, STRADA, PSIP1, PRDX1, YBX1, SGTA, NOL11, EIF4B, ZNF845, LTA4H, CBX4, AARS1, VAMP3, POLDIP3, DHX15, ZMYM1, PSMD11, TRMT1L, INTS11, HSPH1, BCLAF1, SYNCRIP, ATP6V1E1, FABP5, NDUFA5, EEF1D, ZNF572, MYCBP, NKRF, RPS27, HACD3, AHCY, MAT2A, IRS4, NUCLEOLIN, BMS1, MDH1, RPS18, CDV3, DYNC1LI1, CTSC, PHIP, PABPN1, PRDX6, PSMC5, EMC8, BPNT1, NEDD8, RAB35, API5, PDHX, ANXA11, SPAG9, IDE, DUT, EEF1A2, KPNB1, U2AF1, NUP210, JPT1, ZNF655, ZNF711, SLC39A6, NUDT19, SATB2, SFXN1, CRABP2, OGT, TMLHE, PPIA, ACAA2, SFI1, RAB3GAP2, RPS3, DYNC1H1, MNT, PHB1, CREBBP, GCLC, HNRNPD, HINT2, G3BP1, NDUFB10, BAG2, TRAP1, RAVER2, DCTPP1, AMOT, C2orf69, TKT, PNN, NASP, DNAJC2, CLTB, SMARCA5, PSMA6, ACIN1, THOC2, DOCK7, NPEPPS, LSM2, CROCC, SKP1, SRRT, COPB1, LSM7, SET, SRSF3, PIN4, SRSF4, RPA2, STK4, SRP9, MIA3, RAC1, DUSP3, RPL27, MDC1, LMAN1, PLEC, UBE2V2, FAM50A, DMXL1, NENF, DPP9, CIRBP, MRE11, BPTF, UTP4, DPYSL5, WASHC4, ZKSCAN8, GLOD4, RDH11, FHL1, ATP1A1, ZBTB24, TSC1, DNAAF5, NSMAF, ACSL3, SYNGAP1, STX5, CHORDC1, DLST, PHGDH, ZNF362, HSPB1, S100A11, UTP14A, PSME3, SCAMP2, ZBTB39, SRSF1, UBR1, RPL9, CBLL1, DNAJB1, RPS27A, USP14, CHTOP, ZSWIM8, CKAP5, ZYX, DDOST, NUDT5, YWHAZ, IMMT, MCAT, RAB10, CHMP4B, RPL21, FCRL3, DPYSL2, HMBS, WDTC1, ZNF865, ANXA5, ZNF239, STT3A, HSPA1A, AFG3L2, PSMB1, ZNF574, RPL8, POLR3E, MDN1, NACA, TDG, STX12, TRIM33, UQCRC2, ACTR1A, SIX2, DRG1, ZMYM4, PBDC1, FMR1, USP34, SF1, MOGS, ATP6V1A, EDF1, SMCHD1, JARID2, AFDN, TTC1, DDX46, NOP2, KIFC1, RNPS1, P4HA1, ESD, CHD8, DCPS, ZNF460, ERH, FARSA, ECHS1, HYPK, CENPV, MEIS1, VAMP7, CMTR2, SFPQ, PRPF19, DMXL2, NIPSNAP1, ZNF384, STIM1, ATP5ME
Column: 41467_2020_14581_MOESM4_ESM.xlsx-Supplementary_Data_1-Gene_names
Caption: To gain a better understanding of the role that PIAS**1**  Supplementary Data 1

Genes (515): ETV3, BCAS3, ZNF521, MORC3, ZNF462, SRCAP, SMARCC2, RPL3, ARID4B, CCT5, MSL2, CHD2, SUMO3, UBA2, PLPBP, H2AC6, ARID3A, HDAC1, THRAP3, FOXM1, TP53BP1, AFF4, MBD3, FOXC1, TAF2, HNRNPA0, HNRNPA2B1, POLR3E, KNL1, XPC, SMC6, RBBP6, TFAP2C, BCORL1, MDC1, SMAD4, POLD3, ZBTB25, ZMYM2, CCAR1, HNRNPA1, ZKSCAN4, CCT2, MPHOSPH10, ZZZ3, KDM2B, RLF, JUN, BRD8, ZNF687, MSH3, MED7, CBX1, TMPO, CHAF1A, PML, PRDM15, TERF2IP, GAPDH, TCERG1, EIF3A, PIAS3, RPL14, NFRKB, KIF23, BCOR, PIAS1, TAF9B, MTA2, PAXBP1, ZBTB34, MATR3, PSMD12, FOXK2, ZNF445, ZBTB4, TRIM24, DKC1, RNF2, CYP39A1, ZBED4, RBM6, DHX9, UTP4, EPC2, BCL11A, ANP32E, RB1, PCF11, NELFE, H4C1, MGA, MORC2, U2SURP, PHF8, MRE11, POGZ, TAF1, NOL11, KIAA1958, DNAJC8, RSF1, ZSCAN31, RANGAP1, NOP58, GDI1, FIP1L1, NCOA2, BCLAF1, ZNF280D, GTF3C4, PCGF3, MYH9, DNMT3A, MSH2, ZNF518A, GLI3, SUPT5H, GAR1, THOC1, YY1, SUN1, SF3B1, INTS4, SATB2, ESRRA, NOP14, SART1, PCBP2, PRP4K, IK, CDK1, CHD4, WDR5, TAF3, GATAD2A, RREB1, BCL11B, EIF4B, NAB1, MTA1, POLR3D, ADSL, WDR70, KHDRBS1, ZBTB43, BCL7A, MED1, NFAT5, ING3, HMBOX1, GSE1, H1-2, HP1BP3, EBF3, TP73, SAFB, RPL7A, ATXN2L, SUPT7L, CCT8, H2BC18, ZBTB33, TP53, ZNF639, BAZ1B, SKIL, DDX39B, SLX4, CDC73, DSN1, NBN, RALY, PCBP1, SARNP, SUMO1, POLR1G, ZFHX4, POLDIP3, YTHDC1, TRIM33, NHP2, ZNF362, ZNF263, ACIN1, MAFG, ZCCHC7, SP1, RBM19, ZBTB38, WDR43, PUF60, MEAF6, FBL, PNISR, XRCC6, CENPC, NUMA1, SUMO2, HPRT1, DDX17, KDM5B, VCP, KARS1, PFDN2, DPF1, RSBN1, HSPA5, PRPF40A, GREB1L, HNRNPC, GNE, YEATS2, RPL19, ANXA5, HNRNPUL1, CCNL1, SUDS3, MBD1, KMT2A, NONO, TOPORS, USP28, RAD54L2, BRD4, LMNA, HNRNPR, ZIC2, RANBP2, SRBD1, ATRX, RPL13, PRDM16, HJURP, NACC1, MSL1, TSNAX, L3MBTL2, SYMPK, DHX15, EHMT1, RBMX, EXOSC9, PSMD11, PUDP, MKI67, SUPT3H, NKTR, WDHD1, BPTF, SCML2, MSH6, BMS1, PSME3, TRIP10, ZFP1, MAF, PGK1, ZMYND8, BARD1, DGCR8, PSMA1, PCGF6, ZNF618, HOMEZ, FAM50A, RIF1, ZEB2, ABI2, RUVBL2, RPS3A, CDCA2, DDX50, IKZF5, ARID2, RPS27A, RPS13, BEND3, L3MBTL3, ZNF48, ZNF827, ZNF592, RBBP7, UTP15, CDC16, CBX5, ZNF326, ZFTA, PNN, UBR7, PHIP, ZC3H11A, NSMCE3, HSPA8, LMNB1, DCUN1D4, BRMS1L, RASGRF1, MYO1B, GTF2IRD1, SMARCA5, NOP56, RSL1D1, PBRM1, PABIR1, ZNF280C, H2AX, VIM, CCT3, ZNF189, SMCHD1, FANCI, RBBP4, ZBTB1, IRS4, RAD21, SND1, TRPS1, TACC3, FOSL2, VPS50, MLLT3, NUP153, MAFK, NKRF, NCOR1, HSF2, LARP1, AKAP17A, TSPYL1, NPM1, ZFP62, SNRPD2, HNRNPM, CDC5L, PHF14, ADAR, ETV6, FLNA, HMGN5, HNRNPK, WDR75, ZSCAN23, INTS11, TOP2B, LCORL, SMARCE1, HNRNPAB, MSANTD2, GART, ZNF516, NSMCE2, GTF2I, ZNF318, SF3A1, RAI1, RACK1, CUX1, RPL5, RSBN1L, SMARCAD1, GTPBP4, BAZ2A, CASZ1, MECOM, LARP7, ZBTB2, TADA3, UIMC1, SF3B6, MBIP, NOLC1, RPL18A, TET3, BAZ1A, CBX3, YLPM1, ARHGDIA, ZNF800, DDX19A, ZNF646, PCNA, BRD1, FUBP3, GATAD2B, NSD3, HDGFL2, LMNB2, ZNF106, HNRNPA3, FSCN1, DNMT1, HNRNPD, H2BC13, SMARCA1, TRRAP, H2BC5, SNIP1, DPF2, SRGAP2, SAP30, XRCC1, SALL1, GINS2, WIZ, PIAS2, POLR3F, SF3A2, SAE1, CTPS1, XRCC5, PHF6, SMARCB1, RPL24, ZBTB44, BRD9, SSRP1, KAT2A, ADNP2, MIDEAS, RFX2, PPIA, TRIM28, SUMO4, SNRNP200, RAD18, PARP1, DDX21, FCHO2, CREB3L2, HDGF, PSMD3, TCOF1, MCM7, MTA3, CHD8, RRS1, CHD9, MCM10, TOR1AIP1, ERH, SAFB2, RUVBL1, ZIC3, ADNP, BRWD1, NKAP, ZMYM4, GTF3C1, ZNF444, PES1, MACROH2A1, TOP2A, SAP130, LCOR, LIN37, SAP30L, ZNF451, ATF3, HNRNPLL, PSMD8, MACROH2A2, CENPV, LSM4, USP39, UBE2I, ZMYM1, SP3, HNRNPU, U2AF2, TDG, ELOC, C5orf24, EXOSC10, TCF20, GPKOW, PRDX1, ZNF24, PPP1R10, NFIL3, TFAP2A, ZNF398, ZNF644, SUPT16H, EP300, MPHOSPH8, ATF7IP, ZMYM3, STIP1, CFAP36, DDX41, ZRANB2, PSIP1, ZC3H18, HOXB9, ZNF12, RRP9, SIN3A, WDR3, SERBP1, KRR1, ZC3H14, BRCA1, KIF20B, INTS12, RPL4, BICRA, SETDB1, SPEN, RFC1, RCOR1, KAT6A, RPL26, ZBTB21, SAMHD1
Column: 41467_2020_14581_MOESM5_ESM.xlsx-Supplementary_Data_2-Gene_names
Caption: published large-scale SUMO proteomic approach to identify PIAS1 substrates in a site-specific manner (Fig. **2**)  Supplementary Data 2

Paper: PMC7012886
